Paper: PMC8680672
Gene lists read by software from the paper's tables and supplementary files (Rummagene). Names were converted to human gene symbols, whatever the organism studied; row order is not kept.

Column: fnins-15-788630.nxml--Unnamed_10
Caption: al., 2018; Lussier et al., 2018a,b; Sharp et al., 2018; Cobben et al., 2019; **Table 2**  Differential effects of PAE on the epigenetic profiles of immune genesComplement system*KLRC3, PSMC3AP3B1MR1COLEC11C1R, C1S, CD47, CSMD1CFHR2ITGB2
Genes (5): MR1 CFHR2 ITGB2 AP3B1 COLEC11
